Paper: PMC10694769
Source: Rummagene, which extracts columns of genes from supplementary tables. Genes are given as human symbols even where the study used another organism, and not in the table's order.

Column: mmc20.xlsx-S19-Table_S19_Information_of_correlation_analysis_between_iMES_and_targets_within_the_regulons_in_the_TCGA-KIRC_and_ICI_arms_of_BIONIKK_cohorts_Related_to_Figure_7
Caption: pathways (p = 0.022, FDR = 0.17), highlighting their biological relevance in immune evasion (**Table S19**)  Table S19. Information on correlation analysis between iMES and targets within the regulons in the TCGA-KIRC and ICI arms of BIONIKK cohorts, related to Figure 7
Genes (25): CD34, NTSR1, CTSF, FOXI2, CRMP1, NRG1, ZNF667, ACP5, SLC35F1, ITGA8, CLVS2, USP44, NR2E1, TRIL, TMTC1, ZFP28, HOXA4, SLC16A11, PCDHAC1, FIGLA, DPP6, SOX8, KRT7, ZNF483, LHFPL4

Column: mmc20.xlsx-S19-Unnamed_1
Genes (156): PPP2R2C, COL8A2, AKR1B15, JSRP1, COMP, CHST6, GOLGA6L7, TNFSF13B, SLPI, PLTP, TTYH1, IL2RA, GFI1, IL21R, NFE2L3, SP140, SPOCD1, TBC1D10C, SLAMF9, KCNK17, ZBP1, SALL4, RGS10, XDH, ELAPOR1, KLK10, ATP1A3, ACAP1, FAAP24, FCHO1, SH2D2A, DERL3, CYP19A1, SHISAL1, TIGIT, MRPS12, GFUS, CTNNA2, MMP13, FTL, OASL, STK17A, SPHK1, NLRP7, PTPN7, DEF6, ZBED2, WNT10A, TLX2, ARHGAP4, SHOX2, PYCARD, CCNE1, RORB, ARPC1B, TCIRG1, B3GNT8, CD44, ERMN, MOCOS, CARMIL2, PYCR1, CORO1A, PRDM8, SAMSN1, NUTF2, LRRC15, WDR62, GMIP, PI3, GPR68, PDIA2, PPM1J, PRAC2, UCHL1, BLK, EPPIN, EPHA10, MCOLN2, PIM2, RGS19, PDCD1, KCNG1, LHX2, ST8SIA1, CTLA4, EPHB2, SMIM3, KLF17, KRT4, STYK1, CCL25, NCAM2, SLC52A1, LTA, KRT15, SSC4D, WFDC10B, LRP8, MEIG1, TNNT1, TNFRSF18, SLAMF1, PANX2, PPM1M, APOBEC3G, RPL22L1, HCST, WFDC3, SLC52A2, ADAM8, CDH15, TOR3A, CNGB1, IL2RG, MIP, SLCO5A1, CNTN2, FCGR1A, BATF, TRIM72, CD27, KIAA0930, SLC22A31, PITX1, SMPX, SLC1A5, WNT10B, KLHDC7B, GPR132, SLAMF8, COL10A1, ANKRD22, MELTF, KCNN4, LAIR2, RUMY2, TNFRSF9, NLRP2, WNT3, GIP, CAPZA1, NECTIN4, GFPT2, LIMD2, SYNGR3, TNFRSF13B, ARL14EPL, TMPRSS13, FOXP3, CYBA, HOXB13, B3GALT5, DOK1, ARHGAP9, TRNP1

Column: mmc2.xlsx-S1-Table_S1_List_of_epigenetically_silenced_genes_through_cancer-specific_hypermethylation_at_promoter_CGIs_in_the_TCGA-KIRC_cohort_Related_to_Figure_2_and_STAR_Methods
Caption: Integrative analysis identified 493 genes epigenetically silenced through cancer-specific DNA hypermethylation at promoter CGIs (**Table S1**)  Table S1. List of epigenetically silenced genes through cancer-specific hypermethylation at promoter CGIs in the TCGA-KIRC cohort, related to Figure 2 and STAR Methods
Genes (100): DDX25, ZNF471, HORMAD2, TRIM58, ZNF727, PTK2B, CPXM2, DPP6, CACNG8, SLC44A2, MST1R, SLC16A5, ARSI, SLC7A10, NRXN1, TACSTD2, COX6A2, IRAK3, SST, FBLIM1, TSPYL5, ZNF577, FOXI2, REC8, BHMT2, ZPBP, ZNF578, B3GALT4, CA3, TNFRSF11A, OR2L13, ZNF454, TUB, ZNF300, DENND1C, GAL3ST3, ZNF208, CHODL, TMC4, THY1, GATA3, MGA, RNF212, CRHBP, ACVRL1, ADAMTS20, LRRC14B, SH2D3C, PHETA2, CHRM2, SLC34A2, PAPOLB, CPM, SOX30, TIMP4, CALCA, SPAG6, RANBP17, IRX1, ZNF135, SLC15A3, ZNF518B, SYCP1, KLHL33, ELMO3, ZFP28, AKR1E2, PDLIM4, USP44, FLT4, OXT, PCDHAC1, SYT14, ZNF875, KCP, TCF15, CCDC8, CSGALNACT1, TF, RIPK3, ZNF154, DYDC1, PLVAP, CLEC14A, TNFRSF10C, NKAPL, DKK1, NAALADL1, GALR1, CLXN, GSTP1, ZNF233, ZSCAN1, SCUBE1, MOV10L1, LY75, ZIK1, ZNF835, DNALI1, SLC49A3

Column: mmc10.xlsx-S9-Unnamed_9
Caption: we discovered 320 hypermethylated probes and 662 regions for EPI-C1, but none for EPI-C2 (**Tables S9**)  Table S9. List of differentially methylated probes between two epigenetic subtypes in the ICI arms of the BIONIKK cohort, related to Figure 3, Figure S4, and STAR Methods
Genes (143): NTSR1, GPX7, GPNMB, TTBK1, CFTR, DOCK2, PRDM2, SIX2, PEAR1, DLEC1, PRAC2, TBX1, FOXI2, TAL1, FLI1, CA8, ZNF536, SP5, ZNF132, TANK, NPR1, KCNS1, RIMS4, ZFP30, MAFA, DBX1, DGKG, NKX2-5, PLK5, TBX2, SNRPF, TLX1, GALR1, EN1, TRABD, SPTBN4, PTGDR, TTYH1, MNX1, MCF2L2, PAX3, TWIST1, FLT4, CRYGD, WRAP73, TBC1D23, VSX1, PPP1R14A, PLCXD3, SELENOV, HS3ST6, ASPG, TBXT, SRD5A2, OBSL1, PTPN5, NKX2-1, LMX1A, GNG4, MPZ, MEIS2, ZIK1, SLC6A3, ZSCAN18, ZNF880, PAX7, TMEM25, CLIC6, ZNF835, RASSF5, ZNF229, RBFOX3, NPBWR1, GDF6, ZNF285, ZFP28, PTPRN2, TUBB2B, ZC3H12D, LRRFIP1, OTX1, TRIM71, GAD1, ZNF154, SALL3, TRH, GSX1, MSI2, SLC16A5, JAM3, GRIN1, ENPP2, NKX6-2, BHLHE23, ZNF773, ZNF549, SP9, PKP1, ZNF454, JPH3, CBFA2T3, MEOX2, PITX2, OPRD1, TBX5, XYLT1, USP44, ZNF667, ANO1, MSC, LBX2, MT1E, SHOX2, RBP1, MYF5, ZSCAN1, AEBP1, PRDM16, TRABD2A, ZIC4, OLIG2, BMP7, DMRTA2, WNK2, TSPYL5, ASIC4, HOXD8, A1BG, ZNF577, ZNF878, HAND1, PAX6, ACP5, FZD10, ZNF471, SLC13A5, ONECUT3, ZFP42, ZNF426, ZNF582, CALN1, LHX4, ZNF135

Column: mmc6.xlsx-S5-Unnamed_9
Caption: TCGA-KIRC cohort, we revealed 2,363 hypermethylated probes in EPI-C1 and only 14 in EPI-C2 (**Table S5**)  Table S5. List of differentially methylated probes between two epigenetic subtypes in the TCGA-KIRC cohort, related to Figure 2, Figure S3, and STAR Methods
Genes (785): GSC2, BARHL2, ONECUT3, SLC17A7, FOXD3, TFAP2C, DAB1, VANGL2, ZIC4, PCDHB16, ZFR2, CD8A, FERD3L, GPR25, SOX17, ZNF154, SPINK13, CSPG4, FSD1, VIPR2, HS3ST3B1, BEND4, ZNF835, PROM1, SLC12A8, EVX1, CA10, ASCL4, TIAM1, DUOX2, PRAC1, NEUROD1, MYRIP, C5orf52, GJD2, F7, FERMT2, SOX1, PLAAT5, GFI1, CLDN11, TMTC1, RIMS2, MCHR2, TACSTD2, ZIC5, IRX2, SHCBP1L, TRPC6, FRRS1L, CHP2, EBF4, IRX4, MACF1, PDX1, MAFB, CTNNA2, PTGDR, TNR, CACNG4, WNK4, DDX25, PLCG1, ZNF471, NKX2-5, GABRA1, AMH, VSTM2A, CCNI2, ANKLE1, SORL1, RBFOX1, PUS3, DBX2, RNF39, TDRD10, PCSK1, MSI2, MEIS1, KIF19, ZNF582, ADRA1D, CNGB1, WNK2, LBX1, LHX6, GPR6, GALR3, CHST8, ASCL1, SALL3, ZNF662, PRDM14, DPYSL4, CNIH3, PYY, HOPX, OPRD1, PLD5, CPN1, COL23A1, RIPPLY2, ELAVL4, ETS1, OTX2, ST8SIA1, SLC6A17, RGS7, ZNF217, NIPAL4, HTR4, FLT1, BHLHA9, CNRIP1, GSC, IKZF1, KCNJ8, EBF3, ALX4, SEMA6C, TCF15, CDO1, TBX5, POU4F1, TAC1, COL1A2, OTX1, LPP, KHDRBS2, DIO3, GLT1D1, ADAMTS20, CBLN4, DBX1, ADAMTS18, CSMD3, SLC27A6, INA, ZNF560, FZD10, HTR1E, ABCC8, CACNG7, RUNX1, TBX4, PRRT1, RASGRF2, EN2, NRXN2, PNMA8B, ELAVL3, GRID1, GSTM5, SYN2, HS3ST6, SIX2, TWIST1, PENK, P2RX2, CHRNA4, IRAK3, KCNC2, CRYM, TOX2, FAM174B, BTBD17, ITGAE, FOXF1, SST, DGKI, SND1, GALR1, POU4F2, KCNH2, SLC12A5, SDR16C5, ACTL6B, POU2F2, COL9A1, MAGI2, SLC5A7, LMO2, SDHAF1, ZBTB8B, SLC38A2, CYP1B1, SIM2, EFS, KCNA4, BMP7, CCDC177, COL2A1, HMGCLL1, SYT10, GRIK2, KCNA7, SLC7A14, SIX3, FKBP4, NEUROG1, SOX8, MED1, YBEY, HERC5, GRIN1, PDE4DIP, STX16, ZNF518B, PDE4C, EMILIN3, LAD1, ECRG4, IRF4, TFAP2B, PITX1, MYO15B, ARHGEF4, TRIM58, TULP1, MYO1D, KLF14, CYP26A1, TMEM132D, PIK3R5, PTPRN2, PRDM13, AMER2, CACNA1H, PHOX2B, ECEL1, HOXC12, SLC24A4, PRAC2, GRHL2, P2RY1, EDN3, CYP4X1, TBC1D16, RGMA, KCNA1, DLL3, CFAP65, CLEC2L, EFNB2, ADAM19, UTF1, AVPR1A, COMP, NPBWR1, CACNB2, TBX15, ILDR2, UCP1, MEIOC, SCGB3A1, DKK1, KDM2A, SMPD3, RASAL3, NALF1, CALN1, KCNA6, GRIA2, CFAP100, DGKG, GDF7, TMPRSS2, NKX3-2, MINAR1, BAIAP2, GNAS, HMX2, MATK, CELF2, SLC35F1, SLITRK3, SFRP1, POPDC1, KCNA3, JOSD1, PDE7B, GSX1, INS-IGF2, MKX, LMO3, ITPKA, HJV, HAND2, PITX2, M1AP, NKX2-3, MMP17, STAG3, TMEM108, BCAN, FAM162B, MYF6, UNCX, BRINP3, FOXL2NB, CLCN1, PHOX2A, SKI, PCDHGA4, EYA4, THBS4, TMEM97, SLC10A4, KLHL3, C12orf42, CRACDL, GNAL, WRAP73, VSTM2B, INSM1, CRISPLD1, SLC26A4, ASIC4, LMX1A, LVRN, FOXI3, KLHDC7B, PDE4B, JAM3, HS3ST2, SPTBN4, IGSF22, PHF21B, ZPBP, SNRPF, HAS1, FAM163A, NES, RIMS4, DPP10, RASL11B, NKX2-4, CACNA1E, LPAR3, TBR1, ONECUT1, CBFA2T3, HMX3, ROBO3, NCAN, NELL1, MIXL1, NOS2, RGS7BP, LHX8, SLC6A15, NPAS4, OBSL1, TEKTL1, GLDN, TBX21, CFTR, GRK7, BTNL9, MMP23B, VGLL2, PRKCB, H2BC26, C1QL2, SERTM1, GMIP, NPY2R, LPAR5, FAM78A, RNF220, SLFN12L, COL26A1, NWD2, FOSB, CABP7, DRD2, ELOVL4, DUOX1, GRIK3, SNAP91, MAD1L1, CDH3, SLC2A14, PPP1R16B, SLC23A2, RBM20, RBP1, FOXA2, PAX9, SNCA, HBM, SNCB, HBQ1, ITGA4, ERICH3, SPAG6, ASIC2, C1orf94, ZNF135, RTBDN, CSMD1, ZSCAN1, TTYH1, SPEG, DMRTA2, CPLX1, NR2E1, FGF4, ANK1, THBD, DKK2, MAPK8IP2, GPC2, GDF6, CACNA1B, TLX3, SCUBE2, C14orf39, FOXI2, FOXE1, ZIK1, ZBTB46, GAL3ST3, HECW1, RAX, RPRM, RFX4, SPOCK3, ALOX5, CBLN1, OTP, CAMKV, AEBP1, NKAPL, EPO, FZD7, ZNF577, TRIM46, KCNN2, PAX6, LAMP3, GAB4, EBF1, ABR, KLF1, KLRG2, ITPKB, ANK2, AP1M2, ADAMTS19, NEFH, RSPO4, ST6GALNAC5, SCRT1, TNFRSF10C, EXOC3L2, ZFPM2, TGFBR3, VENTX, ONECUT2, MAST1, LRRC71, TRH, NKX2-6, RADIL, AGPAT4, LYSMD4, GREM1, ST8SIA3, SIX6, DPP6, BCAT1, TLN1, RALYL, GLRA1, CRMP1, SLITRK1, CNR2, ISL2, COLEC11, SPDYA, RUNX3, DRD5, MOS, OXT, CLIC6, FOXL2, GNG7, DCUN1D2, ZNF418, ZSCAN18, SCRT2, GNG4, KCNS1, MSI1, PARP15, MCC, PGLYRP2, MEI1, BOLL, GALNTL6, ZIC1, GRIN2D, OLIG3, CCDC184, ANO1, TAFA5, GABRA2, XKR7, ATP4A, NR5A1, WNT3, SLC15A3, PLK5, EVX2, MPPED2, NCALD, NOL4, KIT, PKDREJ, TBXT, SLC30A10, ZFP42, PRDM16, GABRG3, LHX4, ADCYAP1, DNAAF3, CCDC181, SYCN, ARHGEF26, IDUA, SLC8A2, CACNA1A, VWC2, GPR26, ALX1, SP5, SACK1F, ZNF814, RBFOX3, NTN1, CTNND2, GFRA3, TP73, PAX5, TRABD2A, SPPL3, POPDC3, GBX2, CIDEA, B4GALNT3, DNAH10, VAX1, TLX2, GFRA4, HOXD13, SLC6A7, SNX18, LY75, KCNS2, CD302, MSX1, ACVRL1, MYO10, MYOD1, GRIN3A, KDR, SHISAL2B, DLEU7, TM6SF1, SLC25A25, DES, LEPR, GRM6, SLC6A3, CAMK2B, FARP1, PRMT8, PKD2L2, PIEZO2, PRDM6, TMEM59L, INPP5A, CHRM2, SHISA7, KCTD12, APCDD1L, FOXE3, HCN1, GPNMB, ADGRL4, PAX1, OPRK1, CACNG8, NT5C1A, TRABD, CDH8, RSPO2, TBX1, GALNT17, ZNF536, DYNLT5, HOXB13, ZNF469, GALNT13, PRDM2, FBLL1, PCDH17, TSPYL5, TAF3, GCK, TSPAN13, DSC3, HTR6, POU4F3, HAPLN4, PAX3, DLX4, PEX5L, DLX3, CLVS2, ESRRG, B3GNT7, AVP, A1BG, AUTS2, MTMR7, VWA3B, BNC1, USP44, GRM1, TRIM72, TRIM71, PRPH, EFCC1, ZNF583, TCERG1L, SOX11, PAX7, NETO1, LYPD5, FBLN2, WNT16, AJAP1, SMIM43, SYNPO2L, ADRB1, FILIP1, NAV2, NKX2-1, LRRC3B, SLC13A5, DEUP1, TDRD5, INSM2, MYBPC1, KLHL33, LHCGR, SUFU, FLRT2, COL11A1, SNX31, ELANE, CDX2, NPTX1, LHX9, ARHGEF17, PLPPR3, NR5A2, PTF1A, EPHA10, SYNGR3, NGB, SLC32A1, TLX1, CLEC14A, NHLH2, RGS22, LDLRAD4, SLC34A2, NSD1, ZAR1, ALKAL1, LEFTY2, PRDM8, TNNC2, SCTR, PLCXD3, TIMP2, UMOD, SSTR4, DOCK2, NKX6-2, IGLON5, HPCAL4, SHISAL2A, COX6B2, TNXB, SLC1A2, CUX2, ZNF177, ACTN3, NOS1, MLNR, MNX1, AHNAK, ASCL2, MAP2K2, GLB1L3, HTR1A, ADGRB1, KCNK17, NKAIN3, PCDH8, TMEM132C, BHLHE23, GCM2, TAFA2, LHX2, SRCIN1, CLEC4G, ALDH1A3, KCNAB2, GSG1L, ISL1, TBX20, PPP1R18, PHACTR3, STAC2, SP9, CA8, NEFM, ZNF454, FGF10, WIF1, IRX1, MAT2B, DLK1, FBN2, CYP26C1, ADCY1, CPXM1, LEP, FAM181B, GPRIN1, ZFP28, SKOR1, INSC, RYR1, ZNF280B, OLFM3, ZNF677, CSGALNACT1, CRHBP, SIAH3, NTSR1, FAIM2, B3GAT1, FLT4, NXPH1, ATG9B, FBXO39, SV2C, GJC2, CRYGD, MAFA, PPP1R14A, EN1, DNAJA4, FLT3, NRN1, DUSP26, SLC6A2, NRXN1, ALX3, DLX5, PARP4, SLC22A16, ZIC2, TBX18, TTBK1, SULT4A1, ICAM5, TAL1

Column: mmc7.xlsx-S6-Unnamed_14
Caption: We identified 1,143 regions that were hypermethylated in EPI-C1, with only eight in EPI-C2 (**Table S6**)  Table S6. List of differentially methylated regions between two epigenetic subtypes in the TCGA-KIRC cohort, related to Figure 2, Figure S3, and STAR Methods
Genes (547): ADD2, RNF180, GRIA2, FOXI3, IGDCC3, RASAL3, PAX2, DKK2, GLT1D1, POPDC3, CLVS2, MSI1, TTYH1, DSCAM, FLT1, ZAR1, PPM1E, CACNA1E, NPTX2, CARD11, SLC13A5, DPYSL3, CDH8, FLT4, NOTO, DYNLT5, GRM6, HAS1, NOS2, ERN2, NKX1-1, WNT5B, ALX1, SNCB, YBEY, MLNR, TBX4, SLC6A15, ZIC5, GLT8D2, ZNF549, CILP2, INSC, CPXM2, SLC17A6, PITX2, TAC1, ADORA3, TRIM58, ZNF583, ZNF471, CLXN, TFAP2D, MTNR1B, MAFA, ZNF300, MINAR1, SLC9A3, RFLNA, FARP1, FAM162B, IZUMO2, BSX, F7, NXPH1, RPTOR, TBX5, COLEC11, NTNG1, FOXB2, TCF15, LRFN1, NKX6-1, LHX9, EVC2, SHOX2, CCDC102A, SEZ6L2, SLC17A7, RASL12, CD164L2, MCIDAS, SNX31, NRN1, MYO15B, CACNG8, RUNX1T1, TFAP2B, IGLON5, UNCX, ELAVL4, ASB4, DOCK2, PAX1, KDR, KRABD3, WBP1L, NPBWR1, LRRC34, SLC22A16, CAMK2B, ACTA1, RGS22, CD8A, CMYA5, POMC, RFX6, RFX8, PLCB2, HMGCLL1, KCNS1, TBC1D30, CPXM1, FLRT2, PHOX2A, DNAH10, TACR3, MT1E, UNC5D, AMER2, HAND1, KCNA7, TMC2, RGS7BP, HOXC13, GNAL, CCDC81, SLC34A1, ZIK1, CSMD1, HCN1, LEPR, HS3ST3A1, RAI1, SKOR1, EYA4, VIPR2, CRYBB3, SYT10, INSM1, GPR149, RASL11B, SIAH3, PITX1, ITGA4, FILIP1, C1QL2, BHLHE23, GSG1L, CELF2, MEI1, BAIAP2, PTPRN2, DSC3, MEGF10, LEP, IGDCC4, HTR4, KLF14, TTC6, ZSCAN1, KRTAP17-1, PRDM13, ARHGEF17, GALR1, ST8SIA2, TAFA1, KCNH7, TBX15, SPTBN4, VWA3B, AP1M2, PAX7, ZDBF2, ZIC1, ASPNAT, SPRED3, WNT2, GGT6, GRID1, CIDEA, RIPPLY2, FAM174B, SLC30A10, SKOR2, GAL3ST3, LVRN, DPP10, SLC32A1, SCRT1, RUNX1, ZFP42, TMEM132D, TCERG1L, SLC6A5, TNFRSF10C, ANGPTL6, ABCC8, TINCR, SLITRK3, PIEZO2, ASIC2, C12orf42, TLX3, GSC, SPHKAP, FLT3, OR2I1, FEZF1, SLC38A4, CALCB, TNNC2, OTP, C1orf141, ZNF454, GLB1L3, GRIN3A, ZNF880, GATA4, NTSR1, GALNT13, CYP4X1, CRMP1, MATK, KRT7, ADCY1, IKZF1, SLC10A4, DMRTA2, C2CD4D, AUTS2, PRDM2, ELOVL4, PRDM6, NR2E1, ECRG4, ANK1, CADPS, TACSTD2, TOX2, CDH20, COMP, KCNA3, DLGAP1, GSX1, LINGO3, GATA5, LARP1, DPP6, DLX5, EPHX3, GALNT17, PLXNC1, TRH, ADRA1D, SIM2, SLC12A5, ALKAL1, ZNF518B, PIK3R3, NRXN2, GALR3, ZNF418, SCGB3A1, PLD5, VSX1, RIC3, VAX2, RESP18, SOX17, ZNF578, PDE4B, CDH7, ADGRL3, PTF1A, OTX2, GRIK3, SLC6A11, POM121L2, PAX9, SRRM4, NBEA, RBFOX3, PAX6, CRISP2, STMN2, SHISA8, HAND2, CACNA1I, ONECUT3, PHACTR1, NEUROG1, ILDR2, TBX18, RANBP17, TNFRSF8, HOXD13, FAM181B, FUT9, HOXD10, COL1A2, NKAIN3, RPH3AL, ZBTB46, ZNF135, HMX3, ST6GALNAC5, M1AP, RNF220, VGLL2, STK33, NRG1, CABP7, KLHL33, MNX1, NHLH2, CPM, PEX5L, TWIST1, ABCC9, PCDH8, HPCAL4, H3C6, KCNIP1, SCAND3, DLEC1, CHRNA3, TAGLN3, NFIA, LDLRAD4, CACNG4, EFS, MAN1C1, PFN3, BARHL2, OLIG3, TAFA5, LAD1, ZMYND15, PLAAT5, RUNX3, RYR1, TLX2, DGKI, CRISPLD1, TCF24, DOK6, NR4A2, APBB1IP, FIP1L1, CTNNA2, ATG9B, WNK2, INSM2, COL5A2, BTBD17, GABRG3, ONECUT1, PAX5, KCNA4, KCNH5, CA8, CRYGN, ABCG5, TM6SF1, GRIK2, SHISAL2A, MEIOB, GSC2, SPEG, GFRA3, SNAP91, SYN2, TBX1, HS3ST6, SNTG1, DLX4, FRMD4A, FOXD1, WNK4, FBLN2, CFTR, TBXT, DGKG, ZNF677, CDO1, KIT, GJC2, PDE4DIP, MTMR7, HMX2, TBX21, HBM, PCDH17, CHID1, HUS1, TRPC6, SRCIN1, RBFOX1, LPAR3, SULT4A1, LHX2, KCNN2, ZNF280B, WNT16, CACNA1A, PLIN1, EIF2B5, NOL4, SSBP3, RSPO4, PLPPR3, GALNTL6, FAIM2, KLRG2, SOX1, LHX8, BHLHA9, CLEC2L, SLITRK1, ASCL2, GPR83, KHDRBS2, SLC6A2, DAW1, FBLL1, KIF19, SPAG6, RCN1, DES, GDF6, SLC35F1, ZNF536, PRKCB, PRDM16, ITGA8, TNFSF11, PON1, NALF1, SLC34A2, UCN3, MGAT5B, ADGRL4, DGKA, PGLYRP2, CYP26C1, KCNA1, MEIOC, TRIM71, STXBP5L, WIF1, SYNPO2L, PDZRN4, CDX2, HBQ1, C1orf94, ANKRD34B, H1-5, INA, KCNH2, GRK7, HMCN2, EVX1, RAX, LACTBL1, RALYL, NEFH, PAX3, GPR156, SLC5A7, MYH14, NT5C1A, LYPD5, FOXE3, STAT3, CTNND2, VAX1, ETS1, CRTAC1, DEUP1, ARHGAP22, ZC3H12D, COL26A1, PPP1R16B, FOXG1, HS3ST4, CBLN4, ADAMTS20, DRGX, ZSCAN18, LMX1A, MAP6, CACNB2, EVX2, ALOX5, VWC2, HS3ST2, HS3ST3B1, BTN1A1, NRXN1, UTF1, GPX7, OBSL1, BTNL9, PCDHB15, IRF4, PRDM14, AVPR1A, TMTC1, USP44, RSPO2, GRM1, LMO1, SLC7A10, CHST8, EN1, NKX2-3, CA10, RYR2, ST8SIA3, SLC27A6, C14orf39, TMEM132C, KBTBD12, GRIK5, TEKT1, DBX1, RGS7, CSGALNACT1, CCDC181, FAM167B, TMPRSS2, GLI3, CMKLR1, SHISAL2B, PTGDR, EGR4, CSPG4, OPRK1, RIPPLY3, CBLN1, EPO, GPR26, KLHL31, GALNT2, LRRC43, IRAK3

Column: mmc4.xlsx-S3-Table_S3_Independent_test_between_somatic_mutations_and_two_epigenetic_subtypes_in_the_TCGA-KIRC_cohort_Related_to_Figure_2_and_STAR_Methods
Caption: EPI-C1 compared to EPI-C2 (22 [37.3%] vs. 16 [8.7%], p < 0.001, FDR <0.001; **Table S3**)  Table S3. Independent test between somatic mutations and two epigenetic subtypes in the TCGA-KIRC cohort, related to Figure 2 and STAR Methods
Genes (53): BAP1, MYH4, DNAH9, LRP1, MYO16, TP53, KIAA1549L, HMCN1, ATM, KMT2C, DNAH2, MUC16, SPEN, ERBB4, ARID1A, MACF1, LRP1B, ANK3, LRP2, PRPF8, MTOR, PKHD1L1, KDM5C, AKAP9, WDFY3, SYNE1, NEB, NALCN, THSD7B, VWF, FLG, DST, PCDH15, SCAF4, XIRP2, FBN2, PTEN, CSMD1, CSMD3, PCLO, RYR3, COL6A6, ROS1, PBRM1, TTN, CENPF, ABCA13, VHL, DYNC2H1, RYR2, SETD2, AHNAK2, SYNE2

Column: mmc11.xlsx-S10-Unnamed_13
Caption: hypermethylated probes and 662 regions for EPI-C1, but none for EPI-C2 (Tables S9 and **S10**)  Table S10. List of differentially methylated regions between two epigenetic subtypes in the ICI arms of the BIONIKK cohort, related to Figure 3, Figure S4, and STAR Methods
Genes (330): ASIC2, ZNF879, C14orf39, TUBB2B, SPTBN4, CCDC8, NR2E1, HPCAL4, CENPV, SOX1, PLAAT5, GAD1, PAX5, PLTP, CFTR, OTX1, TRIM71, RPL39L, ONECUT3, HBM, TLX3, SCRT1, BHLHA9, GATA3, TAFA5, SYNGR3, EPO, BARHL2, TMEM132D, FOXL2, DMRTA2, PITX3, ISL2, LY6H, LHX9, SLC49A3, IRAK3, BOLL, SCGB3A1, ZIK1, DNM3, EMX2, ASCL4, EBF2, GATA5, SLC13A5, CDX2, TTYH1, ONECUT1, CYP26B1, BAIAP2, RBFOX3, GALR1, DOCK2, CTNND2, TBX5, PTPRN, ASPG, HS3ST2, TGFB2, LHFPL3, NYAP1, CABP7, SMTNL2, DES, PRKCB, RIPPLY3, ZNF418, SQLE, ZNF329, GPR150, GALR3, ZNF583, KRT3, PHOX2A, GRK7, GALNT17, PCDH8, PDE4B, WNT2, FOXE3, RIMS4, ZNF568, ZNF331, LDLRAD4, ZSCAN23, DLX4, NR5A2, SRRM4, GAD2, TRABD2A, PHACTR3, VAX2, FABP3, TAFA2, C1orf94, SHISA7, SLC1A6, ZSCAN1, TCF15, PAX6, HRK, MMP17, DLX2, HOXB13, ANK1, CYP4X1, NKX6-2, GHSR, RCN1, ZNF354C, TFAP2D, BARX1, TFAP2C, CDH8, ANGPT4, CACNB2, ZNF578, LVRN, ZNF536, PGLYRP2, FAM167B, ABCB5, GDF6, P2RX2, CELF5, MCIDAS, TFR2, DPP10, NHLH2, PITX2, COL14A1, WNK2, FOXI2, TBR1, OSR2, WNT2B, PPM1N, SFRP1, HOXD13, PCDHB5, DLX3, ZNF471, UTF1, LAYN, ZFP42, CA8, NPBWR1, HS3ST4, MYO15B, GNB4, CLIC6, WNT3A, NKX2-3, DLX5, TUNAR, VAX1, KDR, GRIN2C, EN1, OSBP2, WNT3, TACC2, MGA, GLUL, KLHDC7B, TBX4, INSM1, H4C13, DYNLT5, SOX14, TOX2, ARHGEF26, GSC2, TFAP2B, IRF4, SYNPR, VWA1, IDUA, LPAR3, PRDM13, HS3ST6, ACAN, ANO1, DGKI, KCNT1, CDH3, ADGRB1, POPDC3, TMEM215, KCNS1, PPM1L, FGF19, ITPKB, TCF4, ZNF211, ZIC4, OPRK1, SLC27A6, CSGALNACT1, TM6SF1, PLK5, ZNF835, HOXD10, PEAR1, NKX1-1, CUX2, EVC2, MAFA, INA, SOX17, RYR2, METTL24, PITX1, GRM6, LHX8, TRH, NOTO, GPR149, KRT7, SEMA6D, PTGDR, BHLHE23, LMX1A, USP44, TACSTD2, GPR26, ABO, STK3, CD8A, AEBP1, SHOX2, PODXL, HMX3, NTN1, ZNF426, PTPRN2, CADPS, GIPC3, SLC5A7, LAD1, TWIST1, AP1M2, C1orf50, MT1E, PRDM14, UNCX, ALKAL1, CMKLR1, FAM162B, H2AC11, CDO1, CHFR, OBSL1, PTF1A, MEIOB, WBP1L, EVX1, TBXT, KLRG2, ZNF549, DENND2A, ECRG4, MAP6, TCF24, NTSR1, PAX7, NRN1, CLEC2L, SIX3, ZSCAN18, ZNF880, RIPPLY2, H4C6, FEV, HENMT1, DPP6, DGKG, VSX1, PTPN5, ZSCAN12, BTBD17, TMEM59L, GSTP1, PRKCD, FGF3, CPXM1, NEFH, HPSE2, ZNF677, ZNF135, SKOR1, WIF1, CA10, SLC16A5, PAX3, RALYL, ZNF454, SCTR, ABCC9, TLX1, ZC3H12D, EFS, MYH14, RSPO2, GPR83, CACNA1A, GPX7, AKAIN1, ZIC1, ALX1, PRDM2, SLC32A1, CABYR, AVPR1A, HTR4, DSCAM, LRAT, GSC, MINAR1, TBC1D30, TMEM132C, CALN1, GSG1L, CD247, SPHKAP, DSC3, POM121L2, SHISA8, RGS7

Column: mmc15.xlsx-S14-Table_S14_Information_of_correlation_analyses_between_iMES_and_regulon_activity_of_chromatin_remodelers_Related_to_Figure_6
Caption: = 0.31, PRDM14 (r = 0.28), and SIRT7 (r = 0.32) (Figure 6C and **Table S14**)  Table S14. Information of correlation analyses between iMES and regulon activity of chromatin remodelers, related to Figure 6
Genes (22): KMT5A, SETD7, DOT1L, EZH2, PRDM14, KMT2E, PRMT5, KMT2B, SMYD3, SETD2, KMT2C, KMT2A, PRMT6, KMT2D, EHMT2, SMYD2, SETDB2, NSD3, NSD1, CARM1, NSD2, SUV39H1

Column: mmc8.xlsx-S7-Table_S7_List_of_epigenetically_silenced_genes_through_cancer-specific_hypermethylation_at_promoter_CGIs_in_the_BIONIKK_cohort_Related_to_Figure_3_and_STAR_Methods
Caption: Our integrative analysis identified 341 silenced genes, with 101 frequently methylated (**Table S7**)  Table S7. List of epigenetically silenced genes through cancer-specific hypermethylation at promoter CGIs in the BIONIKK cohort, related to Figure 3 and STAR Methods
Genes (98): ZNF132, ZNF300, ZNF667, CAPG, ZNF577, ZNF418, HLA-G, CYTL1, OPRL1, ZIK1, SLC9B2, RANBP17, ATF7IP2, HOXA4, NEFM, LAD1, UCHL1, NIPAL4, FAM107A, IRF7, NPTX2, DNAJA4, CTSF, CTNND2, QPCT, ZNF502, ZNF471, SRRM4, ZNF354C, PEAR1, CCDC8, ZNF518B, H2AC25, ZNF677, NCAM2, TSPYL5, APBB1IP, LY75, ZNF773, TBX21, SLC49A3, RBM11, IHO1, PPP1R16B, ZNF583, GPR37, LRRC34, CNTNAP5, GJA4, GPX7, SLC34A2, PDLIM4, ZNF835, ZNF850, HENMT1, FLRT2, LHCGR, THY1, TRIM54, B3GALT4, SDR42E1, SKAP1, SNCA, IKZF1, SULT4A1, ARSI, SLC7A2, SMIM43, ZNF582, ZNF154, MSX2, SACK1G, ZNF135, ZNF727, ZNF470, CPEB1, RUNX3, PCDHA7, ITGA4, MAGI2, GSTP1, ZNF549, ANKRD45, CELF2, CRISPLD1, GRIK3, ASPG, SLC43A3, MT1E, ZNF382, RNF212, PIK3R5, VWA1, H2BC26, WBP2NL, ST8SIA6, GLT1D1, NECAB1
